Paper: PMC10698971
Gene lists read by software from the paper's tables and supplementary files (Rummagene). Names were converted to human gene symbols, whatever the organism studied; row order is not kept.

Column: 12931_2023_2620_MOESM1_ESM.docx-0-Table_S1_Proteins_associated_with_change_in_exacerbations_in_the_mepolizumab_group_1
Caption: Lysyl oxidase like protein-2 (LOXL2; unadjusted p: **1**)  Additional file 1: Figure S1. Heat map of proteins associated with exacerbations after initiation of mepolizumab. Patients are presented on the x-axis by risk difference defined as the difference between the individual’s exacerbation rate in the one year after starting mepolizumab and the exacerbation rate in the year prior to mepolizumab initiation. Proteins are presented on the y-axis using hierarchical clustering with Euclidean distance and the Ward clustering based on log2-transformed and row-scaled protein expression. Heat map colors ranged from lower (purple) to higher (yellow) protein expression. Figure S2. Functional annotation of corresponding genes of proteins associated with the change in exacerbations on mepolizumab. The gene set enrichment analysis (GSEA) was conducted using the biological processes (BP) domain of Gene Ontology (GO). GO term with false discovery rate (FDR) < 0.20 were considered statistically significant. GSEA enrichment plot of top 4 significant gene set. The curves indicated the running cumulative enrichment score. Red (blue) line represented biological process associated with higher (lower) exacerbation. The barcode plot presented the position of genes related to the gene set. Figure S3. Represented a gene set (a GO term). The smaller node represented each gene with color indicating ranked metric ranged from red (higher exacerbations) to green (lower exacerbations). Edge indicated the membership of gene set. The gene set enrichment analysis (GSEA) was conducted using the biological processes (BP) domain of Gene Ontology (GO). GO term with false discovery rate (FDR) < 0.20 were considered statistically significant. Figure S4. Heat map of top 80 proteins associated with exacerbations after initiation of omalizumab. Patients are presented on the x-axis by risk difference defined as the difference between the individual’s exacerbation rate in the one year after starting omalizumab and the exacerbation rate in the year prior to omalizumab initiation. Proteins are presented on the y-axis using hierarchical clustering with Euclidean distance and the Ward clustering based on log2-transformed and row-scaled protein expression. Heat map colors ranged from lower (purple) to higher (yellow) protein expression. Figure S5. Functional annotation of corresponding genes of proteins associated with the change in exacerbations on omalizumab. The gene set enrichment analysis (GSEA) was conducted using the biological processes (BP) domain of Gene Ontology (GO). GO term with false discovery rate (FDR) < 0.20 were considered statistically significant. GSEA enrichment plot of top 4 significant gene sets. The curves indicated the running cumulative enrichment score. Red line represented biological process associated with higher exacerbation. The barcode plot presented the position of genes related to the gene set. Figure S6. Gene-Concept network plot for omalizumab group. The cnet [...]
Genes (7): ATL2, CD79B, IFNA7, IRF4, MALT1, MMP8, RRAD

Column: 12931_2023_2620_MOESM1_ESM.docx-0-Table_S1_Proteins_associated_with_change_in_exacerbations_in_the_mepolizumab_group_2
Genes (11): ADAMTSL2, BIRC3, CD79B, IFNA7, IRF4, LOXL2, MALT1, MMP8, MSTN, RRAD, SELPLG

Column: 12931_2023_2620_MOESM1_ESM.docx-1-Table_S3_Markov_Algorithm-based_Clusters_associated_with_mepolizumab_response_3
Genes (20): ACVR2B, BIRC3, CARD9, CD79A, CD79B, FST, FSTL3, GDF11, GLG1, INHBA, MALT1, MSTN, RIPK1, RIPK3, SELE, SELP, SELPLG, TNFRSF1A, TRAF2, VWF

Column: 12931_2023_2620_MOESM1_ESM.docx-3-Table_S5_Proteins_associated_with_change_in_exacerbations_in_the_omalizumab_group_2
Genes (166): ACAN, ADGRG1, AGO1, AGRP, AK2, AKT1, AKT2, ALDH6A1, AMN, APOH, ARHGDIB, ASAH1, ATF6, ATG5, BIRC5, BMP8B, BTK, CASP3, CCL14, CD226, CD9, CDKN1A, CDKN2B, CERT1, CHD7, CLEC1A, CLIC1, COL18A1, CP, CSF3R, CSK, CXCL2, CXCL6, DAPP1, DECR1, DEF6, DERL1, DNAJB13, DNM2, DOK1, DOK2, DUSP4, EIF3B, EIF4G1, EIF5A, ENOX2, EPHA7, EPO, ERBB4, F2, FASN, FBLN5, FCRL3, FER, FKBP5, FOXM1, FOXO3, FUT2, FYN, G6PD, GAP43, GATM, GHRL, GPR37, GREM1, GRK2, GSK3B, HBEGF, HEXIM1, HSP90AA1, HSPB1, IFNA1, IFNA2, IKBKB, ILK, ING1, IRAK4, IRF3, IRF6, ITGAM, ITGB2, ITLN1, KDM4C, KMO, LDLRAP1, LRRC59, LTB4R, LYN, MAPK1, MAPK14, MAPK3, MAPK8, MAST4, MLANA, MUC1, NDUFV2, NOTCH3, NQO1, PACSIN2, PAK6, PAX3, PCK1, PDCD1, PDGFA, PDPK1, PF4, PGM1, PIM1, PIP4K2A, PLA2G4A, PLCG2, POMC, PPARA, PPBP, PPM1B, PPP1R9B, PRDX3, PRKAR2B, PRKCA, PRKCB, PRKCQ, PROC, PTEN, RAC1, RAF1, RELB, RHOA, RTP4, SAMHD1, SARS2, SELP, SERPINA7, SERPINC1, SERPINH1, SH3BGRL2, SHC1, SHMT1, SIAE, SIRT2, SMAD1, SMAD2, SMAD3, STAT1, STAT3, STAT6, STIM1, SULT1A1, SYK, TANK, TCTN2, TF, TIRAP, TNFAIP8, TNFRSF13C, TNFSF13B, TNFSF18, TNFSF9, TPI1, TPP2, TREML1, UBE2E1, UBE2L3, UTS2, VAV1, VCP, WAS

Column: 12931_2023_2620_MOESM1_ESM.docx-5-Table_S7_Markov_Algorithm-based_Clusters_associated_with_omalizumab_response_3
Genes (55): AGO1, AHSA1, AKT1, AKT2, APOH, ARHGDIB, CDKN1A, CP, CSNK2A1, CSNK2B, DAPP1, DUSP4, F2, FCRL3, FKBP4, FKBP5, FOXO3, FYN, GRK2, GSK3B, HSP90AA1, ILK, LTB, LYN, MAPK1, MAPK14, MAPK3, MAPK8, MUC1, NQO1, PAK6, PDPK1, PLA2G4A, PLCG2, PRKCA, PRKCB, PRKCQ, PROC, PTEN, RAC1, RAF1, RELB, RHOA, SERPINA7, SERPINC1, SERPIND1, SIRT2, SMAD1, SYK, TF, TNFRSF13C, TNFRSF17, TNFSF13B, VAV1, WAS

Column: 12931_2023_2620_MOESM1_ESM.docx-5-Table_S7_Markov_Algorithm-based_Clusters_associated_with_omalizumab_response_7
Genes (51): ADGRG1, AGRP, ATG5, BIRC5, CD226, CD9, CDKN2B, CXCL2, CXCL6, DOK2, EIF3B, EIF3D, EIF4G1, FASN, FOXM1, GABARAPL2, GHRL, HBEGF, ICAM3, IFNA1, IFNA2, IKBKB, IRAK4, ITGB2, LCP2, NDUFB4, NDUFB7, NDUFV2, PCK1, PDGFA, PF4, PIK3CA, PIK3R1, PIM1, PIP4K2A, POMC, PPARA, PPBP, SAMHD1, SERPINH1, SHC1, SIRT1, SMAD2, SMAD3, SOS2, STAT1, STAT3, STAT6, TAB1, TANK, TIRAP
